Paper: PMC11745026
Gene lists read by software from the paper's tables and supplementary files (Rummagene). Names were converted to human gene symbols, whatever the organism studied; row order is not kept.

Column: 10194_2025_1950_MOESM1_ESM.docx-1-Gene
Genes (185): ABCC4, ACOT11, ADAMTS12, ADAMTS17, ADAMTS19, ADIRF, AHNAK2, ALDH1A1, ANLN, APBB1IP, AQP4, ARHGAP15, ATP8B4, BACH1, BAIAP3, BCAM, BCAS1, BNC2, BRINP3, BSCL2, C10orf90, C1QL1, C8orf34, CALCRL, CALM2, CASQ2, CASR, CCBE1, CCDC136, CD226, CD24, CDH12, CDH13, CDH9, CDK18, CEBPD, CHRNA2, CHST9, CIT, CLDN11, CNDP1, CNTN6, COL4A4, COL4A5, CSF1R, CTSD, CX3CR1, CYP1B1, DCDC2C, DCN, DGKB, DGKG, DOCK8, EEF1A1, EFEMP1, ENPP2, ENTREP1, EPHA7, ETNPPL, FERMT1, FGFR3, FKBP1B, FOLH1, FYB1, GABRG3, GFAP, GJA1, GLI3, GRIA1, GRID2IP, GRIN3A, GRM8, HPSE2, HS3ST2, HTR2A, HTR2C, IFITM3, IGF1, IGFBP6, IKZF1, IL1RAPL2, INPP5D, IQCJ, ITGA8, KCNB2, KCNC2, KCNH7, KCNMB2, KIT, KITLG, LEPR, LRRTM4, LY86, LYN, MAG, MEGF11, MGP, MME, MOBP, MOG, MRGPRE, MROH9, MYO1B, MYO3B, MYO5B, MYRFL, NEFH, NGFR, NGRN, NHSL1, NPPC, OBSCN, P2RY12, PCDH11X, PDE1C, PHLDB2, PIRT, PLCH1, PLP1, PLPP4, POU4F1, PPP1R1C, PRPH, PRR16, PTK2B, PTPN3, PTPRC, RAB3D, RAPGEF5, RASGEF1B, RFX4, RGS16, RNF182, ROBO2, RORB, RPH3A, RPL13A, RPL41, RPS17, S100A10, SAMSN1, SEMA5A, SGCZ, SHISA6, SHROOM4, SLC14A1, SLC1A2, SLC24A3, SLC5A11, SLC7A2, SLCO2B1, SMOC1, SOX6, ST18, ST8SIA6, STEAP3, STK32A, STK32B, SUSD2, SYK, SYTL5, TAFA4, TBXAS1, TF, TMEM132D, TMEM144, TMEM196, TMEM233, TNC, TNR, TRPC4, TRPC5, TSHZ2, TXNIP, UGT8, USP43, VASH2, VAT1L, VCAN, VIM, VWC2, VWC2L, WDFY4, WDR49, ZNF804B
